Source: Rummagene, which extracts columns of genes from supplementary tables. Genes are given as human symbols even where the study used another organism, and not in the table's order.

Genes (1568): A2M, A2ML1, AAMP, AATF, ABCA3, ABCB6, ABCB7, ABCC5, ABCE1, ABCF2, ABLIM1, ABTB3, ACAA2, ACADM, ACBD5, ACER1, ACKR3, ACOD1, ACSBG1, ACSL1, ACSL3, ACSL5, ACSS1, ACSS3, ACTC1, ACTG2, ACTN1, ACTN4, ACTR1B, ACTR3, ACVR1, ADAM10, ADAMTS1, ADAMTS6, ADHFE1, ADIPOR1, ADPRS, ADSL, AGA, AGRN, AHCY, AHNAK, AHSA1, AIMP1, AKAP1, AKAP4, AKAP6, AKAP8L, AKR1B1, ALDH16A1, ALDH1A1, ALDH2, ALDH3B1, ALDH9A1, AMD1, AMH, ANAPC10, ANGEL2, ANGPT2, ANGPT4, ANK3, ANKIB1, ANKLE2, ANKRD1, ANKRD13A, ANKRD29, ANKRD40, ANKRD6, ANO10, ANO4, ANTXR2, ANXA1, ANXA11, ANXA2, AP1AR, AP1S1, AP3D1, APAF1, APBB2, APH1A, APMAP, APOBEC3B, APOL1, ARFGEF1, ARGLU1, ARHGAP12, ARHGAP6, ARHGEF2, ARHGEF9, ARID1B, ARIH1, ARL4A, ARMC1, ARMC6, ARMCX1, ARRDC3, ARRDC4, ARSA, ARSK, ASAH1, ASRGL1, ATAD3B, ATG101, ATG12, ATG13, ATM, ATP11C, ATP1A1, ATP23, ATP2C1, ATP4B, ATP5F1E, ATP5IF1, ATP5MC2, ATP5MG, ATP5MK, ATP5PF, ATP6AP2, ATP6V0B, ATP6V0E1, ATP6V0E2, AURKB, AUTS2, AVL9, AXL, B3GALNT1, B3GNT2, B3GNT3, B4GALT4, BAG2, BAG6, BASP1, BBX, BCLAF1, BEX2, BEX4, BHLHE40, BLCAP, BLVRB, BMP2, BMP4, BMP6, BMS1, BNIP3L, BRD8, BRMS1L, BRPF3, BTBD1, BTBD19, BTF3, BUD31, BZW1, BZW2, C1QB, C1QTNF3, C5AR2, CA8, CACYBP, CALB2, CALD1, CAMK2N2, CAMLG, CAMTA1, CAND1, CAND2, CAPN2, CAPRIN1, CAPSL, CARD10, CARMIL1, CARNS1, CARTPT, CASP1, CASP4, CASP8, CC2D1B, CCDC117, CCDC137, CCDC50, CCDC69, CCDC80, CCDC88A, CCDC88C, CCN1, CCND2, CCT2, CCT8, CD1E, CD300LD, CD53, CD5L, CD63, CD9, CD99, CDC16, CDC42EP3, CDC73, CDCA7L, CDH10, CDH12, CDH24, CDK1, CDK2AP2, CDK5RAP1, CDK5RAP2, CDK8, CDKN1B, CDO1, CELF6, CEMIP2, CENPM, CENPQ, CENPW, CEP350, CEP57, CERT1, CETN2, CETN3, CFL1, CFP, CGREF1, CHEK1, CHI3L1, CHKA, CHN2, CHST11, CHSY3, CIAO1, CIBAR1, CINP, CISD3, CITED2, CLCA2, CLCN4, CLEC14A, CLINT1, CLMP, CLPTM1L, CLTC, CLU, CMBL, CMTM8, CMTR2, CNGA3, CNIH3, CNN1, CNN3, CNOT12, CNOT7, CNRIP1, CNTRL, COBLL1, COL12A1, COL21A1, COL27A1, COL3A1, COL4A1, COL4A3, COL4A4, COL4A5, COMMD1, COQ10B, CORO1C, COX6C, CPEB2, CPNE3, CR2, CRABP2, CRAT, CREB1, CREG1, CRHBP, CRIP1, CRIPT, CRTC1, CRYAB, CRYL1, CRYZ, CSE1L, CSKMT, CSNK1E, CSNK2A2, CSRP3, CST3, CSTB, CTDNEP1, CTHRC1, CTNNA2, CTPS1, CTSD, CTSH, CTSK, CTSS, CTSW, CUEDC1, CWC15, CWC27, CWF19L1, CXCL14, CXCR4, CYB561A3, CYB5R1, CYCS, CYTH2, DAB2, DACH1, DACT1, DAP, DBNDD1, DBNL, DBT, DCAF1, DCAF6, DCBLD2, DCHS1, DCP1B, DCUN1D1, DCXR, DDO, DDX23, DDX27, DDX31, DDX47, DDX52, DDX56, DDX59, DDX6, DEK, DENND3, DET1, DHDH, DHX58, DHX8, DIXDC1, DKC1, DKK3, DLAT, DLL4, DMBT1, DMD, DNAJB11, DNAJC16, DNAJC21, DNM1L, DNMT3A, DPYSL3, DRC12, DSG2, DSTN, DTNBP1, DUSP10, DUT, DZIP1, ECE1, ECRG4, EDEM1, EDIL3, EDN2, EEF1AKMT1, EEF1B2, EEF1G, EEF2, EFEMP1, EFEMP2, EFHD2, EFNA5, EGLN2, EID3, EIF1B, EIF2AK4, EIF2S3, EIF3D, EIF3E, EIF3F, EIF3G, EIF3H, EIF4A2, EIF4A3, EIF4E3, EIF4ENIF1, EIF4H, EIF5A, EIF6, ELAC2, ELF2, ELF3, ELF4, ELL2, ELOVL1, EMID1, EML1, EMX2, ENDOG, ENKUR, EPB41L3, EPM2A, EPM2AIP1, ERAL1, ERBIN, ERC2, ERH, ERP29, ESAM, ESYT1, ETFA, ETFB, ETNK2, ETS2, EXOSC1, EXOSC10, EXOSC3, FABP4, FABP5, FAF1, FAM110A, FAM110B, FAM117B, FAM20B, FAM53C, FANCL, FBLIM1, FBLN2, FBN1, FBXL3, FBXO21, FBXO32, FBXO5, FBXW11, FCGBP, FDFT1, FDX1, FGD3, FGF12, FGF4, FHOD3, FILIP1L, FIP1L1, FIS1, FLI1, FLRT2, FMNL3, FMOD, FN1, FNDC3B, FOLH1, FOLR2, FOSL1, FOXA3, FOXP4, FRG1, FRMD4B, FRMD8, FSD2, FST, FSTL3, FTO, FUNDC1, FXR1, FXYD3, FYN, G3BP1, G3BP2, GAB2, GABBR1, GABBR2, GABPA, GABPB1, GALM, GALT, GATA4, GATB, GATM, GBA2, GBE1, GCLC, GCN1, GDPD5, GEMIN6, GFPT2, GFRA1, GHITM, GIMAP6, GINS4, GJA1, GK5, GLCCI1, GLIPR1, GLOD4, GLRB, GLT8D1, GMNN, GNG10, GNG2, GNL3, GNPAT, GNPDA1, GOLPH3, GOLPH3L, GPATCH4, GPC3, GPI, GPLD1, GPN1, GPNMB, GPR137B, GPR155, GPSM2, GPT2, GPX1, GPX3, GPX6, GPX7, GRB14, GRIK5, GRM8, GRPEL1, GSDMB, GSDME, GSPT1, GSTA1, GSTA4, GSTA5, GSTM3, GSTO1, GTF2A2, GTF2E2, GTF2H1, GTPBP4, GUCY2C, H1-2, H1-3, H2AJ, H2AZ2, H2BC21, HACD2, HACL2, HAPLN3, HAUS8, HBS1L, HCCS, HCLS1, HCN1, HDAC3, HDDC2, HEATR3, HELQ, HELZ, HEMK1, HERC5, HERC6, HERPUD1, HEYL, HIF1A, HINT1, HINT2, HINT3, HMCN1, HMGB3, HMGXB3, HMOX1, HNRNPA1, HNRNPA1L2, HNRNPUL2, HOXB2, HPRT1, HPS3, HS3ST5, HS6ST1, HSD17B11, HSDL1, HSP90AB1, HSPA14, HSPA1A, HSPA1B, HSPB1, HSPD1, HSPH1, HTRA1, HTRA4, HUNK, HYDIN, IAH1, IARS2, ICE2, ID2, ID3, IDE, IDH3A, IDI1, IER3IP1, IER5, IFI30, IFNAR1, IFNAR2, IGF1R, IGFBP2, IGSF11, IKBKB, IL18, IL1A, IL21R, IL22RA1, IL27RA, IL6R, ILKAP, INHA, INIP, INPP5B, INSR, INTS3, INTS7, IPO11, IQCK, IRAK1BP1, IRAK2, IRF2, IRF5, IRF8, ISOC1, ITFG1, ITGA2, ITGB1, ITGB5, ITPR1, ITPRID2, IVNS1ABP, JKAMP, JUN, JUND, KAT6B, KCNE5, KCTD11, KDELR2, KHDRBS3, KIF1C, KLF10, KLF15, KLF4, KLHL15, KLHL18, KLHL20, KLHL24, KLHL32, KLHL36, KLHL8, KPNA1, KRAS, KRT2, KRT8, KYAT1, L1CAM, LACTB, LACTB2, LAMA1, LAMC1, LAPTM5, LARGE1, LARGE2, LATS2, LBH, LDHA, LDOC1, LENG8, LFNG, LGALS13, LGALS3BP, LGALS8, LGI1, LGMN, LIPT1, LMBRD1, LMO4, LMO7, LMOD1, LNP1, LNX2, LONP2, LOXL2, LOXL4, LRIG1, LRRC10, LRRC17, LRRC2, LRRC57, LRRC8D, LRRC8E, LRRCC1, LRRFIP1, LRTOMT, LSM14B, LSM2, LSM7, LSR, LYN, LYPLA1, LYVE1, MACROH2A2, MAF1, MAGED2, MAGEE2, MAGEH1, MAN1A1, MANBA, MAP1A, MAP1LC3C, MAP2, MAP2K5, MAP3K11, MAP3K5, MAP3K8, MAP7D1, MAP7D2, MAP9, MAPDA, MAPK1, MAPK14, MAPK9, MAPKAPK3, MAPRE3, MARCHF10, MARCHF3, MARCHF8, MAST3, MATN2, MBNL1, MBNL2, MBTD1, MBTPS1, MCAM, MCM4, MCUB, MDM2, ME3, MED29, MED4, MEIS1, MEST, METRNL, METTL1, METTL14, METTL5, METTL9, MEX3C, MFAP5, MGAT4A, MGP, MGST2, MICALL1, MICU1, MICU2, MID1, MIEF1, MIGA2, MIPEP, MKRN1, MMAB, MMP11, MMP19, MMP23B, MMUT, MOB3C, MOCS3, MORF4L2, MPC1, MPEG1, MPP1, MRAS, MRPL12, MRPL13, MRPL23, MRPL27, MRPL3, MRPL45, MRPL48, MRPL50, MRPL51, MRPL57, MRPL9, MRPS15, MRPS24, MRPS6, MSANTD4, MSMB, MSN, MSR1, MSRB3, MT1E, MTARC2, MTCP1, MTFR1, MTFR2, MTPN, MVK, MXI1, MXRA7, MYB, MYH11, MYL9, MYLK, MYO10, MYO7A, MYO9B, MYOZ1, N4BP1, NAA25, NAA38, NAAA, NABP1, NACA, NALF1, NAT10, NCEH1, NCKAP5L, NCLN, NDRG1, NDRG3, NDUFAF3, NDUFB5, NDUFS4, NDUFV2, NELFA, NELL2, NETO1, NEXN, NFE2L1, NFKBIA, NIBAN1, NID1, NID2, NIFK, NIN, NIPAL3, NIT2, NKAIN1, NLK, NMB, NMT2, NNT, NOCT, NOG, NONO, NOP10, NOP14, NOP16, NOSIP, NOSTRIN, NPAS2, NPEPPS, NPM1, NPNT, NR0B1, NR2F2, NR3C1, NR4A1, NRBF2, NRP1, NSA2, NSDHL, NSF, NSMAF, NSMCE1, NSMCE3, NSUN2, NSUN3, NT5C2, NT5C3A, NT5E, NT5M, NUBP2, NUCB1, NUDT10, NUDT11, NUDT14, NUDT22, NUDT4, NUFIP1, NUMB, NUP93, OCIAD1, OCIAD2, OLR1, ORMDL2, OSBPL6, OSTF1, OTUD3, OTUD5, OXA1L, P3H2, P4HB, PABPC4, PACSIN3, PAMR1, PAPSS2, PARP1, PARP12, PARVB, PATZ1, PAXIP1, PCBP2, PCDH18, PCDHGA2, PCDHGA5, PCK2, PCMTD2, PCNA, PCOLCE2, PCSK1, PDCD11, PDCD6IP, PDCL, PDE3B, PDE7B, PDGFA, PDHA1, PDIA3, PDIA5, PDLIM1, PDLIM3, PDZRN3, PEA15, PELO, PERP, PEX2, PEX3, PFDN1, PFKL, PFN2, PGAM1, PGF, PGGT1B, PGM2, PGM2L1, PGM3, PGRMC1, PGRMC2, PGS1, PHF21A, PHKB, PHOSPHO2, PIGS, PIGW, PIK3R1, PIP4P2, PIP5K1C, PKIA, PKNOX1, PLA2G1B, PLA2G4A, PLA2G6, PLAT, PLAU, PLAUR, PLBD2, PLCB4, PLCE1, PLCL2, PLEKHA8, PLOD2, PLPBP, PLSCR1, PLXDC2, PMP22, PNMA8A, PNPLA2, PNRC1, POLE2, POLE4, POLG, POLI, POLR1D, POLR2H, POLR2I, POLR3C, POLR3H, POLRMT, POMC, POP7, POSTN, PPA1, PPARG, PPIB, PPIE, PPIG, PPM1K, PPME1, PPP1R13L, PPP1R3C, PPP2R5E, PPP3R1, PPP4R3B, PPRC1, PPT1, PRCP, PRDM1, PRELID1, PREPL, PREX1, PRICKLE1, PRKAG2, PRKAG3, PRKAR2B, PRKCD, PRKCI, PRMT6, PROS1, PRPF19, PRPF38A, PRPSAP2, PRR14, PRR15, PRRC1, PSD3, PSMA4, PSMB5, PSMC4, PSMD6, PSMG2, PSPC1, PTCD2, PTCD3, PTEN, PTGIS, PTN, PTPDC1, PTPN4, PTPN5, PTPRM, PTPRN2, PUDP, PUM1, PUS7, PVR, PXMP2, PXMP4, QRFPR, QRICH1, QSOX1, QTRT1, RAB12, RAB13, RAB14, RAB26, RAB27A, RAB27B, RAB2A, RAB31, RAB35, RAB38, RAB40B, RABL2B, RAC2, RACK1, RAD18, RAD21, RALB, RANBP3, RAP1B, RAP1GDS1, RAP2A, RAP2B, RARRES1, RASAL1, RASL11B, RASSF1, RASSF7, RBM12B, RBM22, RBM23, RBM25, RBPJ, RCN1, RCN2, RCSD1, RDH13, RECQL5, RELB, REXO2, RFC2, RGMB, RGS1, RGS17, RGS19, RGS22, RGS7, RHOBTB1, RHOBTB3, RHOQ, RILP, RIN2, RIOK3, RIPK2, RLIM, RMDN3, RMI2, RMND5B, RND3, RNF10, RNF115, RNF139, RNF146, RNF19A, RNF217, RNF26, RNFT1, RO60, ROBO2, ROBO4, RPA3, RPL11, RPL12, RPL13A, RPL14, RPL15, RPL18, RPL18A, RPL21, RPL24, RPL26L1, RPL28, RPL29, RPL30, RPL32, RPL35A, RPL36A, RPL39, RPL4, RPL7A, RPL7L1, RPL8, RPL9, RPLP0, RPLP1, RPLP2, RPN1, RPS10, RPS12, RPS14, RPS15A, RPS18, RPS19, RPS27, RPS27L, RPS3A, RPS6KA1, RPS7, RPS8, RPS9, RPSA, RPUSD4, RRAGD, RRAS2, RRM2, RRP12, RSAD1, RSL1D1, RTN4IP1, RTTN, S100PBP, SAE1, SAP30, SAR1B, SAT1, SATB1, SCAMP5, SCAND1, SCFD2, SCG5, SCLT1, SCN9A, SDAD1, SDC3, SDF4, SDR39U1, SDS, SEC11A, SEC11C, SEC61B, SEC62, SEC63, SEL1L, SEL1L3, SELENON, SELP, SEMA4B, SEPHS2, SERPINA5, SERPINB10, SERPINB6, SERPINB8, SERPINE1, SESN3, SET, SF3B6, SFMBT1, SFRP2, SFSWAP, SGK1, SH3BP2, SH3BP5, SH3GL1, SH3KBP1, SH3PXD2B, SH3RF1, SH3RF3, SHMT2, SIDT2, SIL1, SINHCAF, SIPA1L1, SIRT4, SKA2, SKIC8, SLC11A1, SLC13A3, SLC16A1, SLC1A4, SLC22A16, SLC22A5, SLC25A30, SLC25A37, SLC25A4, SLC25A6, SLC27A3, SLC29A2, SLC2A1, SLC30A7, SLC33A1, SLC34A1, SLC35A5, SLC35D2, SLC35G1, SLC37A1, SLC39A8, SLC41A2, SLC4A3, SLC66A2, SLC6A4, SLC7A7, SLC9A5, SLC9A6, SLC9D1, SLCO2B1, SLMAP, SMAD2, SMAGP, SMARCAL1, SMC6, SMNDC1, SMOC2, SMPDL3A, SMS, SMYD3, SNAI1, SNAPC3, SNAPIN, SNRPA1, SNRPD3, SNRPG, SNRPN, SNTB2, SNU13, SNX5, SOAT1, SOCS1, SOD1, SORBS2, SORL1, SORT1, SOX4, SPA17, SPARCL1, SPATS2L, SPI1, SPIN1, SPINT2, SPIRE1, SPP1, SPRY2, SQLE, SREBF2, SREK1, SREK1IP1, SRGN, SRP14, SRPRA, SRPX2, SRSF4, SRSF9, SSR3, ST3GAL3, ST3GAL4, ST3GAL6, STAMBPL1, STAR, STARD13, STBD1, STC1, STEAP1, STEEP1, STK11, STK16, STK17A, STOM, STRIP1, STX4, STX8, STXBP3, STYXL1, SUCLG1, SUMO1, SUPT3H, SUPT6H, SUSD4, SVIL, SVOPL, SWAP70, SYNC, SYNE1, SYNE2, SYNGR2, TAF1D, TAGAP, TAGLN2, TALDO1, TAOK2, TAT, TATDN1, TBC1D10B, TBC1D14, TBC1D24, TBC1D31, TBC1D4, TBC1D8, TBC1D9B, TBCA, TBCE, TBK1, TBX18, TCEA3, TCEAL1, TCEAL4, TCEAL9, TCF21, TCF7L2, TCIRG1, TCOF1, TEC, TET2, TEX11, TF, TFEB, TFRC, TGFB3, TGFBR3, TGIF1, TGM2, THAP11, THAP5, THRA, THRAP3, TIMP2, TJP2, TKT, TKTL2, TLCD5, TLE2, TLR2, TLR6, TM2D1, TM4SF1, TM9SF1, TMCC3, TMED2, TMED6, TMEFF1, TMEM106C, TMEM109, TMEM120A, TMEM126A, TMEM131, TMEM138, TMEM165, TMEM170A, TMEM184B, TMEM200C, TMEM201, TMEM220, TMEM35A, TMEM37, TMEM38B, TMEM42, TMEM44, TMEM47, TMEM59, TMIGD1, TMPRSS15, TMPRSS3, TMX1, TNC, TNFRSF12A, TNFRSF1A, TNFRSF21, TNN, TNNI3, TNPO1, TOMM5, TOR3A, TOX2, TPBG, TPD52L1, TPI1, TPM2, TPMT, TPRKB, TRAF3IP2, TRAPPC2, TRIAP1, TRIB2, TRIM13, TRIM24, TRIM28, TRIM3, TRIM33, TRIM38, TRIM68, TRMT112, TRMT2A, TSC22D3, TSKU, TSNAX, TSPAN14, TSPAN5, TSPYL1, TSR2, TSTD1, TTC5, TTLL12, TTLL3, TTR, TTYH2, TUBA3D, TUBA3E, TUBA4A, TUBA8, TUBB6, TUBGCP4, TUFM, TUFT1, TUSC3, TYMS, TYRO3, TYROBP, TYW3, U2AF1, UACA, UBA7, UBC, UBD, UBE2B, UBE2F, UBE2I, UBN2, UBXN6, UBXN8, UFM1, UGT3A2, UHRF2, UMPS, UPK1B, UQCRQ, URM1, USP40, USP43, USP5, USP50, USP8, UST, UTP6, VAMP2, VASP, VAT1, VCAN, VEZF1, VIRMA, VMP1, VPS13B, VPS54, VSIG4, VWA1, WAC, WARS2, WDFY1, WDHD1, WDR37, WDR4, WDR41, WDR43, WWC1, XCL2, XDH, XIRP1, XPO5, XRCC2, XRCC5, XTBD1, YARS1, YBX3, YEATS4, YIPF3, YJU2B, YWHAB, YWHAH, YY1, ZBTB16, ZBTB35, ZCCHC9, ZDHHC13, ZDHHC14, ZDHHC17, ZDHHC21, ZDHHC3, ZFAND6, ZFP36L1, ZFP62, ZKSCAN1, ZKSCAN8, ZMYM5, ZMYND8, ZNF133, ZNF140, ZNF142, ZNF184, ZNF189, ZNF234, ZNF281, ZNF32, ZNF322, ZNF35, ZNF383, ZNF385B, ZNF407, ZNF43, ZNF451, ZNF521, ZNF532, ZNF548, ZNF564, ZNF565, ZNF569, ZNF572, ZNF582, ZNF606, ZNF618, ZNF627, ZNF644, ZNF677, ZNF691, ZNF75D, ZNF773, ZNF813, ZNF836, ZNHIT6, ZPBP2, ZSCAN21, ZSCAN31, ZSWIM6, ZSWIM7, ZYG11B
Column: 1757-2215-7-50-S2.xlsx-6-9mm_PlateauR_vs_Atresie-Unnamed_1
Caption: and including a DNase digestion (Qiagen, Toronto, On) step. RNA quality was verified with **2**  Additional file 2List of differentially expressed genes between Atretic and Plateau phases  Click here for file

Genes (2177): AASS, ABCA4, ABCA5, ABCB1, ABCB6, ABCB8, ABCC5, ABCC8, ABCD1, ABHD5, ABHD8, ABLIM1, ABRAXAS2, ABTB3, ACAD8, ACADL, ACADVL, ACAT2, ACBD5, ACBD6, ACE2, ACSF2, ACSL3, ACSS1, ACSS3, ACTG1, ACTR1B, ACTR3, ACVR1B, ACVR2A, ADAT2, ADGRA3, ADIPOR1, ADK, ADM, ADNP, ADPGK, ADPRS, ADSL, AFAP1L2, AFG2B, AGA, AGAP3, AHCYL1, AHSP, AIF1L, AIMP1, AK2, AKAP1, AKAP7, AKAP8L, AKIRIN1, AKR1A1, AKT2, AKTIP, ALDH16A1, ALDH1A1, ALDH2, ALDH3B1, ALDH4A1, ALDH7A1, ALDH9A1, ALDOA, ALG12, ALMS1, ALOX15, ALPK1, ALYREF, AMACR, AMD1, AMIGO2, AMIGO3, AMY2A, ANAPC10, ANAPC13, ANGPT2, ANGPTL2, ANK3, ANKRA2, ANKRD54, ANKRD6, ANO4, ANTXR1, ANTXR2, AOX1, AP1AR, AP1B1, AP1G1, AP1S1, AP3M1, AP3S1, APAF1, APBB2, APIP, APLP2, APMAP, APOD, APP, APPL2, AQR, ARFGEF2, ARFIP2, ARGLU1, ARHGAP1, ARHGAP11A, ARHGAP12, ARHGAP21, ARHGAP6, ARHGEF39, ARID3A, ARL4A, ARL6IP4, ARMC6, ARMCX1, ARMCX2, ARPC3, ARPC5L, ARPP19, ARRDC4, ARSK, ARVCF, ASF1B, ASNS, ASPM, ASRGL1, ATAD3B, ATF3, ATF4, ATF7, ATG101, ATG12, ATG13, ATG2A, ATOX1, ATP13A2, ATP1A1, ATP1A2, ATP23, ATP2B1, ATP2C1, ATP5F1B, ATP5MC2, ATP5MF, ATP5MG, ATP5MK, ATP5PF, ATP6V0E2, ATP6V1B2, ATP6V1G1, ATRNL1, ATXN1, AURKA, AURKB, AURKC, AUTS2, AZIN1, B2M, B3GALNT1, B3GALT1, B3GALT6, B3GNT2, B3GNT3, B4GALT1, B4GALT4, B4GALT6, BABAM2, BAG2, BAIAP2L2, BAMBI, BANP, BBS5, BCAT2, BCCIP, BCHE, BCL11A, BCL2L2, BCR, BCS1L, BEND5, BEX2, BFAR, BHLHE40, BHLHE41, BID, BIRC5, BLCAP, BLM, BLOC1S1, BLOC1S5, BMP4, BMPR1B, BOLA1, BOLA3, BPNT2, BRCC3, BRD8, BRMS1L, BRPF3, BSG, BTBD19, BTF3, BTF3L4, BTG1, BTG2, BUB1, BUB1B, BUB3, BUD31, BZW1, BZW2, C1QBP, C1QTNF1, C6orf120, CA8, CACHD1, CACYBP, CADM1, CADPS, CALM1, CALR, CAND2, CANT1, CAP2, CAPN2, CAPRIN1, CAPZA1, CARMIL1, CARTPT, CASD1, CASP1, CASP4, CASP6, CBFB, CCDC106, CCDC125, CCDC138, CCDC15, CCDC152, CCDC28A, CCDC50, CCDC69, CCDC80, CCDC88A, CCDC93, CCHCR1, CCN1, CCN2, CCNA2, CCNB1, CCNB2, CCND2, CCNF, CCNG1, CCNG2, CCNI, CCNL2, CCPG1, CCT4, CCT5, CCT7, CD1E, CD2AP, CD2BP2, CD47, CD63, CD68, CD9, CD99, CDADC1, CDC14B, CDC16, CDC25B, CDC25C, CDC27, CDC42SE1, CDC50A, CDC6, CDC73, CDCA3, CDCA7L, CDCA8, CDH10, CDK1, CDK13, CDK2AP2, CDK4, CDK6, CDKN1B, CDKN2D, CDKN3, CEBPD, CENPA, CENPC, CENPE, CENPF, CENPH, CENPK, CENPL, CENPM, CENPN, CENPP, CENPQ, CEP57, CEP70, CEP78, CEP95, CEPT1, CERT1, CETN3, CFAP44, CFL1, CHAMP1, CHCHD4, CHD1, CHD2, CHEK1, CHMP1B, CHMP4C, CHN2, CHPT1, CHSY3, CHUK, CHURC1, CIAO1, CIBAR1, CILK1, CINP, CIRBP, CISD1, CISD2, CISD3, CITED1, CITED2, CKAP2, CKAP2L, CKAP4, CKAP5, CKB, CKS1B, CKS2, CLDN5, CLIC1, CLIC2, CLIP1, CLK1, CLMN, CLTA, CMBL, CMTM8, CMTR2, CMYA5, CNKSR3, CNMD, CNOT12, CNOT7, CNOT8, CNOT9, CNPY4, CNRIP1, CNTRL, COIL, COL27A1, COL4A4, COL4A5, COL4A6, COL9A2, COLGALT1, COLQ, COMMD10, COMMD2, COPB1, COPG2, COPS4, COPS6, COQ10B, COQ2, COQ5, CORO1C, COX7A1, COX7A2, COX7A2L, COX7C, COXFA4, CPEB2, CPNE1, CPNE3, CPQ, CPSF3, CPSF7, CRAT, CREB3L2, CREBBP, CRIP1, CRISPLD2, CROCC, CROT, CRYL1, CSE1L, CSKMT, CSNK1A1, CSNK1E, CSNK2A2, CSPG4, CSRP2, CSRP3, CSTB, CTDSP2, CTDSPL, CTHRC1, CTNNA2, CTNNAL1, CTNNBL1, CTNS, CTSD, CTSF, CTSK, CUEDC2, CWC25, CWC27, CXADR, CYB5A, CYB5B, CYB5R1, CYC1, CYCS, CYFIP1, CYP11A1, CYP19A1, CYP20A1, CYP51A1, CYTH2, DAD1, DAP, DAPL1, DAZAP1, DBF4, DBI, DBNL, DBT, DCAF15, DCBLD2, DCP1B, DCPS, DCTN2, DCTN5, DCTPP1, DCUN1D1, DCXR, DDAH1, DDIT4, DDO, DDX17, DDX19B, DDX21, DDX28, DDX31, DDX39A, DDX52, DDX56, DDX59, DEGS1, DENND10, DENND4B, DEPDC1, DHCR24, DHCR7, DHRS4, DHRSX, DHX40, DHX58, DHX9, DIAPH3, DKC1, DKKL1, DLAT, DLGAP5, DMAC2L, DMBT1, DMD, DMGDH, DMRTA2, DMXL2, DNA2, DNAI4, DNAJB11, DNAJC15, DNAJC30, DNASE1L1, DNTTIP1, DOCK10, DONSON, DPF2, DPH6, DPH7, DPM1, DPM3, DRC2, DSN1, DTX3, DTX3L, DUSP10, DVL2, DYM, DYNC1I2, DYNC1LI1, DYNLRB2, DYNLT3, E2F1, EBP, EBPL, ECHS1, ECRG4, ECT2, EEF1AKMT2, EEF1B2, EEF1E1, EEF1G, EFCAB7, EFHC1, EFHD2, EFNA5, EGLN1, EGLN2, EID2, EID3, EIF1, EIF1B, EIF2A, EIF2AK2, EIF2S1, EIF2S3, EIF3D, EIF3E, EIF3F, EIF3G, EIF3H, EIF3M, EIF4A2, EIF4E, EIF4G1, EIF4H, EIF5A, EIF6, ELAC1, ELAC2, ELAVL1, ELF2, ELF3, ELL2, ELOC, ELOVL1, ELOVL2, EMC2, EMP2, EMX2, ENC1, ENDOG, ENKUR, ENPP5, EP400, EPB41L1, EPB41L4A, EPB41L5, EPC2, EPDR1, EPM2AIP1, EPN2, EPSTI1, ERAP1, ERBB3, ERC2, ERCC6L, ERO1A, ERP29, ESCO2, ESPL1, ESYT1, ETF1, ETFRF1, EXO1, EXOC4, EXOSC10, EXOSC8, EZH1, EZH2, EZR, F11R, FABP3, FADS2, FAF1, FAIM, FAM110A, FAM110B, FAM117B, FAM151B, FAM174B, FAM20B, FAM89A, FAM8A1, FANCD2, FANCI, FANCL, FANCM, FANK1, FAR1, FARSB, FAT1, FBLN2, FBN1, FBXL19, FBXL3, FBXL4, FBXL5, FBXO25, FBXO30, FBXO32, FBXO38, FBXO5, FBXW4, FDPS, FDX1, FEN1, FGD5, FGFR1, FGGY, FGL1, FHL1, FIBP, FIGNL1, FILIP1L, FKBP11, FKBP15, FKBP5, FLCN, FLI1, FLRT2, FLVCR2, FMOD, FN3KRP, FNBP1L, FNDC1, FOS, FOSL2, FOXN3, FOXN4, FOXP1, FOXP4, FPGT, FRG1, FRMD4A, FRY, FRZB, FSTL3, FXN, FXR1, FYN, G3BP2, GAB1, GAB2, GABARAPL1, GABBR2, GABPB1, GABRG3, GADD45A, GALR1, GALT, GAR1, GART, GATA4, GATM, GBE1, GBF1, GCAT, GCH1, GCN1, GCSH, GEM, GEMIN4, GEN1, GFER, GFRA1, GGCT, GGH, GGPS1, GHITM, GIMAP6, GINS3, GINS4, GK, GK5, GKAP1, GLB1, GLDC, GLIS2, GLOD4, GLRB, GLUL, GMNN, GNAS, GNL3, GNPDA1, GOLGA7, GOLPH3, GOLPH3L, GPBP1L1, GPC3, GPI, GPKOW, GPN1, GPNMB, GPR137B, GPR155, GPR85, GPRASP1, GPT, GPX4, GRB14, GRINA, GRK4, GRK5, GRM8, GRPEL1, GSDME, GSG1L, GSN, GSPT1, GSPT2, GSR, GSTA4, GSTCD, GSTM1, GSTO1, GSTP1, GTF2B, GTF2H1, GTF2H5, GTF2I, GTPBP4, GUCY2C, GUSB, GYG1, H1-3, H2AC25, H2AX, H2BC1, H2BC15, H2BC21, H3-5, HABP4, HACD4, HACE1, HACL2, HADHB, HAPLN3, HASPIN, HAUS4, HBP1, HCCS, HDAC1, HDAC8, HDDC2, HEATR3, HELZ, HEMK1, HERC3, HERPUD1, HERPUD2, HEXA, HEXB, HGSNAT, HILPDA, HINT3, HJURP, HMBOX1, HMBS, HMCN1, HMG20B, HMGB1, HMGCS1, HMGXB3, HMOX1, HMOX2, HNRNPA1, HNRNPA1L2, HNRNPA3, HNRNPDL, HNRNPH1, HOMER2, HOOK3, HPCAL1, HPRT1, HRC, HS3ST5, HSCB, HSD11B1L, HSD17B10, HSD17B11, HSD3B1, HSD3B7, HSP90AB1, HSP90B1, HSPA14, HSPA5, HSPD1, HSPH1, HTRA2, HYDIN, IARS2, ICA1, ID3, IDE, IDH3A, IER3, IER5, IFI30, IFIH1, IFIT1, IFITM3, IFT57, IFT74, IFT81, IFT88, IGBP1, IGSF11, IL18, IL1RAP, ILDR2, ILF3, IMP4, IMPA1, IMPDH2, ING4, INO80, INPP5B, INSIG1, INSIG2, INSR, INTS7, INTS9, IP6K2, IPCEF1, IPO11, IQGAP2, IQGAP3, IRAK4, IRF2, IRF2BP2, IRF8, IRX5, ISYNA1, ITGA2, ITGA6, ITGB1, ITGB1BP1, ITGB5, ITM2B, ITM2C, ITPA, ITPRIP, IVD, IVNS1ABP, JAGN1, JAM3, JKAMP, JMJD1C, JMY, JPT1, JTB, KANK1, KAT6B, KCNJ12, KCNN2, KCTD8, KCTD9, KDELR3, KDM1A, KDM4A, KDM5B, KDM6A, KDR, KHNYN, KIAA0586, KIF11, KIF15, KIF18A, KIF1C, KIF20A, KIF20B, KIF2C, KIF4A, KIZ, KLC2, KLF10, KLF13, KLF15, KLF4, KLF6, KLHDC10, KLHDC2, KLHDC3, KLHL20, KLHL22, KLHL24, KLHL28, KLHL32, KLHL36, KLHL7, KLRB1, KMT2E, KNL1, KNTC1, KPNA2, KRIT1, LACTB2, LAGE3, LAMB1, LAMB2, LAMC1, LAMTOR2, LANCL2, LARGE1, LARP7, LAS1L, LASP1, LATS2, LCMT1, LDHA, LDLR, LDOC1, LENG8, LEPROT, LEPROTL1, LETM2, LGALS1, LGALS13, LGALS3BP, LIAS, LIN7B, LIPA, LIPT2, LITAF, LLPH, LMBRD1, LMO4, LNPK, LONP1, LONP2, LOXL3, LOXL4, LPCAT3, LRCH4, LRIG1, LRP8, LRPAP1, LRPPRC, LRR1, LRRC1, LRRC17, LRRC24, LRRC3B, LRRC49, LRRC57, LRRC8D, LRRC8E, LSM14B, LSM3, LSM4, LSM6, LSM7, LSR, LTBP3, LY6G6C, LYPLA1, LYRM2, LYRM7, M6PR, MACF1, MACROD1, MACROH2A2, MAD2L1, MAF1, MAGEE2, MAGOHB, MAML2, MAN1A1, MANBA, MANBAL, MANF, MANSC1, MAOB, MAP1A, MAP1LC3A, MAP3K8, MAPDA, MAPK9, MAPRE3, MARCHF10, MARCHF8, MARK1, MARVELD1, MARVELD3, MAT2B, MAX, MBD1, MBD4, MBD5, MBNL1, MBTPS1, MCM3, MCM4, MCUB, MCUR1, MDH1, MDH2, MED10, MED12, MED17, MED21, MED25, MED26, MELK, METAP1, METTL1, METTL21A, METTL2B, METTL5, MFAP3L, MFSD2A, MFSD6, MGARP, MGAT1, MGP, MGST1, MIEF1, MIF, MIS12, MIS18A, MKKS, MKRN1, MKX, MLEC, MMAB, MMP11, MOB1A, MOB3C, MOCOS, MOCS1, MORF4L1, MORN2, MOSPD2, MOSPD3, MPDU1, MPHOSPH6, MPHOSPH8, MPP1, MPV17, MRAS, MRFAP1, MRPL10, MRPL12, MRPL14, MRPL15, MRPL16, MRPL24, MRPL3, MRPL34, MRPL37, MRPL42, MRPL43, MRPL48, MRPL50, MRPL51, MRPL54, MRPS10, MRPS15, MRPS16, MRPS18C, MRPS2, MRPS23, MRPS35, MSANTD4, MSMB, MT2A, MTARC2, MTFMT, MTFR2, MTHFD1L, MTMR4, MTPN, MTRF1L, MXI1, MXRA7, MXRA8, MYADM, MYC, MYCBP, MYCBP2, MYH11, MYLIP, MYO1B, MYOF, MYOZ1, N4BP2L1, NAA25, NAA30, NAA38, NAAA, NABP1, NACA, NACC1, NAP1L1, NASP, NAV1, NAXE, NBEA, NBL1, NBN, NCAPD2, NCAPG, NCAPG2, NCAPH, NCDN, NCEH1, NCOA4, NCOA5, NCOA7, NCOR1, NDC80, NDFIP2, NDP, NDUFA12, NDUFA13, NDUFA2, NDUFAF4, NDUFB2, NDUFB6, NDUFB7, NDUFB8, NDUFC2, NDUFS8, NDUFV2, NECAP2, NEIL3, NEK4, NELFA, NELFCD, NFE2L3, NFIB, NFX1, NFYC, NHP2, NIBAN1, NIFK, NINJ1, NIPBL, NIT2, NLK, NLRP5, NLRX1, NMB, NME4, NOB1, NOCT, NOG, NONO, NOP10, NOP16, NOP53, NOP56, NOSIP, NPAS3, NPC1, NPEPPS, NPM1, NR0B1, NR3C1, NRBF2, NRM, NRP1, NSA2, NSD3, NSDHL, NSMCE1, NSMCE3, NSRP1, NT5C, NT5E, NTN4, NUBP2, NUCB2, NUCKS1, NUDT10, NUDT11, NUDT14, NUDT22, NUDT4, NUF2, NUMA1, NUMB, NUP155, NUP205, NUP37, NUP42, NUP62, NUP85, NUSAP1, NXNL2, NXT2, OAT, OAZ1, OCIAD1, OFD1, OGA, ORC1, OSBP, OSBP2, OSBPL5, OSBPL6, OSBPL7, OSBPL9, OSGIN1, OSTC, OSTF1, OTUB1, OTUD1, OTUD4, OXA1L, OXR1, P3H2, P4HA2, PABPC1, PABPC4, PACSIN3, PAIP2, PAM, PARD3, PARD6G, PARG, PARK7, PARL, PARP1, PARP12, PARP4, PARP8, PARP9, PATZ1, PAWR, PBK, PCBP2, PCDH18, PCDHB1, PCLAF, PCMTD2, PCNA, PCYT2, PDAP1, PDCD2L, PDCD4, PDCD6IP, PDCL3, PDE6D, PDE7B, PDE9A, PDHA1, PDK3, PDK4, PDLIM4, PDSS1, PDXK, PDZD11, PDZD8, PEA15, PEG3, PELI1, PERP, PEX2, PEX3, PEX5, PFDN1, PFDN6, PFKL, PFKM, PFN1, PGAM1, PGM2, PGM2L1, PGP, PGRMC1, PHB1, PHETA2, PHF21A, PHGDH, PHKA2, PHKB, PHKG2, PHOSPHO2, PICALM, PIF1, PIGC, PIGP, PIGU, PIGV, PIK3C3, PIK3CA, PIK3IP1, PIK3R4, PINK1, PIP5K1C, PITPNA, PITPNC1, PITRM1, PJVK, PKM, PKN3, PKP2, PLA2G1B, PLA2G4A, PLAA, PLAAT3, PLAU, PLCB3, PLCL2, PLCXD2, PLEKHA5, PLIN3, PLK4, PLOD1, PLSCR1, PMP22, PNMA8A, PNO1, PNPLA1, PNRC1, POGLUT2, POLD2, POLE2, POLE4, POLG, POLG2, POLH, POLR1D, POLR1H, POLR2E, POLR2I, POLR3B, POLR3C, POLR3D, POLR3F, POLR3H, POMC, POP7, PPA1, PPA2, PPDPF, PPEF1, PPIC, PPIG, PPIH, PPIL1, PPM1K, PPM1M, PPME1, PPOX, PPP1CC, PPP1R14A, PPP1R3C, PPP2CA, PPP2R2A, PPP3CB, PPP3R1, PPP4R1, PPT1, PRC1, PRCP, PRDX1, PRDX6, PREPL, PRICKLE1, PRIM1, PRKAG3, PRKAR1A, PRKAR2B, PRKD3, PRMT6, PROCA1, PROS1, PRPF38A, PRPF39, PRPS1, PRPS2, PRPSAP1, PSAP, PSAT1, PSMA2, PSMA4, PSMA5, PSMA6, PSMB1, PSMB3, PSMB5, PSMB6, PSMB7, PSMC2, PSMC3IP, PSMD1, PSMD14, PSMD6, PSMD8, PSME2, PSMG2, PTCD2, PTCD3, PTEN, PTGR1, PTN, PTP4A2, PTPMT1, PTPN12, PTPN2, PTPRM, PTPRN2, PTTG1, PUM1, PYCR1, PYM1, PYROXD1, QKI, QRFPR, QSOX2, R3HCC1, RAB12, RAB13, RAB27A, RAB2A, RAB30, RAB32, RAB3GAP2, RAB3IP, RAB8A, RABGGTB, RAC1, RACK1, RAD51AP1, RAD52, RAD54B, RAD54L, RALB, RALGPS2, RANBP1, RANBP3L, RAP1B, RAP1GDS1, RARS1, RASIP1, RASL11B, RBBP7, RBL2, RBM11, RBM23, RBM5, RBM7, RBM8A, RBP1, RCBTB2, RCCD1, RCHY1, RCN1, RCN2, RCN3, RCSD1, RDH13, RDH8, RECQL, REEP2, REPIN1, RFC2, RFESD, RFFL, RGMB, RGN, RGS19, RGS2, RGS22, RHBDD1, RHOA, RHOB, RHOBTB1, RHOBTB3, RHOQ, RHOU, RIC3, RIGI, RILP, RIN2, RIPK2, RLF, RLIM, RMDN1, RMDN3, RMI2, RNASEH2A, RNASEH2B, RNASEH2C, RNASEK, RNF10, RNF103, RNF13, RNF130, RNF139, RNF146, RNF149, RNF168, RNF181, RNF19B, RNF20, RNF213, RNF214, RNF217, RNF26, RNF31, RNF34, RO60, ROBO1, ROGDI, ROMO1, ROR2, RORA, RPA2, RPE, RPGR, RPL10A, RPL11, RPL12, RPL13A, RPL14, RPL15, RPL18, RPL18A, RPL21, RPL23, RPL23A, RPL24, RPL26, RPL26L1, RPL27, RPL27A, RPL28, RPL29, RPL30, RPL31, RPL32, RPL34, RPL35, RPL35A, RPL36A, RPL37A, RPL39, RPL4, RPL5, RPL7, RPL7A, RPL7L1, RPL8, RPL9, RPLP0, RPLP1, RPLP2, RPS10, RPS11, RPS12, RPS13, RPS14, RPS15A, RPS17, RPS18, RPS19, RPS21, RPS24, RPS25, RPS26, RPS27, RPS27A, RPS27L, RPS28, RPS29, RPS3, RPS3A, RPS4Y1, RPS6, RPS6KA1, RPS7, RPS8, RPS9, RPSA, RPUSD4, RRAGA, RRAGB, RRAS2, RRM1, RRM2, RRP12, RRS1, RSPH3, RSPO3, RSRC2, RTN4IP1, RUMY1, RXYLT1, S100A13, S100A2, S100PBP, S1PR3, SACK1D, SAMM50, SARNP, SAT1, SATB1, SBF2, SCAMP3, SCAND1, SCARB1, SCD, SCG2, SCG5, SCIN, SCLT1, SCN9A, SCNN1A, SCPEP1, SCYL2, SDC2, SDHB, SDHD, SDR39U1, SEC11A, SEC24B, SEC24C, SEH1L, SEL1L, SELENOP, SELENOT, SELENOW, SEMA4B, SEMA4F, SEMA6D, SENP3, SEPHS1, SEPTIN9, SERF1A, SERINC3, SERPINA5, SERPINB6, SERPINH1, SERTAD3, SERTAD4, SESN1, SESN3, SESTD1, SETDB1, SETMAR, SETX, SF1, SF3B1, SFT2D2, SGMS1, SGMS2, SGO1, SGSH, SH3BP5L, SH3GL1, SH3GL3, SH3YL1, SHCBP1, SHF, SHMT2, SIGMAR1, SIKE1, SIPA1L1, SIRT4, SIX3, SKA1, SKA2, SKA3, SKIC8, SLC11A1, SLC15A4, SLC16A1, SLC17A5, SLC19A1, SLC22A16, SLC22A5, SLC25A11, SLC25A13, SLC25A4, SLC25A51, SLC25A6, SLC28A2, SLC29A1, SLC29A2, SLC2A3, SLC30A7, SLC31A2, SLC33A1, SLC34A1, SLC35A5, SLC35B1, SLC37A1, SLC37A3, SLC38A2, SLC39A3, SLC39A8, SLC40A1, SLC41A2, SLC43A2, SLC44A3, SLC4A4, SLC4A7, SLC51A, SLC5A3, SLC5A6, SLC6A4, SLC75A1, SLC7A5, SLC7A6, SLC7A6OS, SLC9A6, SLC9D1, SLITRK2, SLTM, SMAGP, SMARCAD1, SMARCAL1, SMARCE1, SMC4, SMNDC1, SMS, SMU1, SMYD3, SNAP25, SNF8, SNRNP200, SNRNP25, SNRPA1, SNRPD1, SNRPE, SNRPF, SNRPG, SNTB2, SNU13, SNX13, SNX24, SNX5, SOD2, SORL1, SOX30, SOX4, SPA17, SPAG1, SPAG5, SPATA24, SPATS2L, SPC24, SPC25, SPCS2, SPCS3, SPDL1, SPIN1, SPINT2, SPIRE2, SPRED2, SQLE, SQSTM1, SRD5A1, SREBF1, SREBF2, SRRM1, SRRM2, SRSF4, SRSF6, SSB, SSR3, ST3GAL6, STAG2, STARD13, STARD3NL, STAT2, STAT3, STAT4, STBD1, STEEP1, STIL, STK11, STK16, STK17A, STON1, STX12, STX18, STX1B, STX8, STXBP3, SUMF1, SUOX, SUPT6H, SUPT7L, SURF4, SUV39H2, SUZ12, SVOPL, SWAP70, SYCE2, SYNE1, SYNE2, SYNPO2, SYPL1, SYTL2, TACC1, TACC2, TADA1, TAF10, TAF1D, TAF2, TAF7, TAGAP, TALDO1, TAMALIN, TARBP1, TATDN1, TAX1BP3, TBC1D1, TBC1D10B, TBC1D31, TBC1D4, TBC1D8, TBCC, TBCE, TBX18, TCEA3, TCEAL1, TCEAL4, TCF19, TCF7, TCF7L2, TCFL5, TCIRG1, TCTA, TDRD3, TDRD6, TEAD1, TENT2, TET2, TFDP2, TFRC, TGFBR3, TGFBRAP1, TGIF1, TGM2, THAP11, THBS3, THEM4, THOC6, THRA, THUMPD2, TIMCC, TIMD4, TIMM17A, TIMM23, TIMM8B, TIMM9, TIMP2, TJP1, TK1, TLCD5, TLE1, TM4SF18, TMC4, TMCO1, TMED1, TMED2, TMEFF1, TMEM101, TMEM106A, TMEM106B, TMEM109, TMEM126A, TMEM14A, TMEM160, TMEM161A, TMEM184B, TMEM200C, TMEM209, TMEM223, TMEM35A, TMEM37, TMEM45A, TMEM47, TMEM51, TMEM59, TMEM62, TMLHE, TMPRSS15, TMSB10, TMSB4X, TMTC1, TMTC4, TMUB1, TMX2, TNFAIP2, TNFRSF1A, TNK2, TNRC6A, TNRC6C, TOM1L1, TOMM5, TOMM70, TOP2A, TOP2B, TOP3A, TOPBP1, TOPORS, TOR1AIP2, TOX, TP53I11, TPBG, TPI1, TPM2, TPM4, TPP2, TPT1, TPX2, TRA2A, TRA2B, TRAM1L1, TRANK1, TRERF1, TRIM13, TRIM24, TRIM25, TRIM28, TRIM38, TRIM6, TRIM68, TRIP11, TRNAU1AP, TROAP, TRRAP, TSC22D1, TSC22D3, TSFM, TSNAX, TSPAN13, TSPAN3, TSPAN5, TSPYL1, TSTD1, TTC13, TTC16, TTC19, TTC21B, TTC23, TTC3, TTC8, TTF1, TTLL12, TTLL3, TUBA1A, TUBA1C, TUBA3D, TUBA3E, TUBA4A, TUBA8, TUBB3, TUBB6, TUBG2, TUBGCP4, TUBGCP6, TUFM, TUFT1, TUT4, TWF2, TWSG1, TXN, TXNDC15, TXNIP, TYMS, TYW3, U2AF2, UACA, UAP1, UBA5, UBAP2, UBD, UBE2B, UBE2C, UBE2D1, UBE2E3, UBE2F, UBE2H, UBE2J1, UBE2K, UBE2L3, UBE2N, UBE2R2, UBE2S, UBE2T, UBE3D, UBFD1, UBL4A, UBL5, UBXN6, UBXN8, UCHL5, UCK1, UFM1, UHRF1, ULBP1, UMPS, UQCR10, UQCR11, UQCRB, UQCRQ, URM1, USE1, USP34, USP42, USP43, USP46, USP5, USP50, UST, UTP14A, VAMP3, VAMP7, VAPA, VARS1, VAT1, VCP, VCPIP1, VDAC1, VDAC2, VEZF1, VIRMA, VNN1, VNN2, VPS11, VPS36, VPS39, VPS41, VPS50, VPS54, VRK1, VSIG10, VWA1, WAC, WARS1, WARS2, WASF2, WASHC3, WDFY1, WDHD1, WDR11, WDR3, WDR43, WDR45, WDR45B, WDR48, WDSUB1, WHAMM, WIPF3, WIZ, WLS, XCL2, XPC, XRCC1, XRCC2, XRCC5, XRN2, YAF2, YBX3, YEATS4, YIPF3, YJU2B, YPEL5, YTHDC2, YWHAB, YWHAG, YWHAQ, ZBED5, ZBTB35, ZBTB5, ZC3H14, ZC3HAV1, ZC3HC1, ZC4H2, ZCCHC10, ZCCHC9, ZDHHC16, ZDHHC2, ZDHHC21, ZDHHC7, ZEB1, ZFAND5, ZFAND6, ZFP2, ZFP36L2, ZFP69, ZFTRAF1, ZFYVE1, ZKSCAN1, ZKSCAN8, ZMAT2, ZMYM1, ZMYM5, ZMYM6, ZNF135, ZNF140, ZNF165, ZNF180, ZNF181, ZNF182, ZNF184, ZNF197, ZNF219, ZNF22, ZNF226, ZNF23, ZNF234, ZNF235, ZNF24, ZNF260, ZNF277, ZNF280B, ZNF280C, ZNF281, ZNF292, ZNF3, ZNF300, ZNF32, ZNF326, ZNF331, ZNF33B, ZNF354A, ZNF383, ZNF394, ZNF397, ZNF43, ZNF436, ZNF451, ZNF484, ZNF521, ZNF547, ZNF548, ZNF565, ZNF569, ZNF570, ZNF572, ZNF582, ZNF596, ZNF606, ZNF618, ZNF667, ZNF692, ZNF696, ZNF75D, ZNF773, ZNF777, ZNF79, ZNF813, ZNF836, ZPR1, ZSCAN20, ZSCAN21, ZSCAN29, ZSCAN31, ZSWIM5, ZSWIM6, ZWILCH, ZYG11B
Column: 1757-2215-7-50-S1.xlsx-6-9mm_CroissantR_vs_Plateau-Unnamed_1
Caption: and including a DNase digestion (Qiagen, Toronto, On) step. RNA quality was verified with 2**1**  Additional file 1List of differentially expressed genes between Plateau and Growing phases  Click here for file

Paper: PMC4046060
